Paper: PMC12297672
Gene lists read by software from the paper's tables and supplementary files (Rummagene). Names were converted to human gene symbols, whatever the organism studied; row order is not kept.

Column: 12967_2025_Article_6800.nxml-Table_1-Gene
Genes (16): PRX, UNC5B, COL4A1, PPP1R9B, SHISA2, RUNX3, DPY19L1, HOXB5, ZBTB7A, CLSTN1, CERS1, RASA4, RBFOX2, AKT1, GAPDH, USH1G
